Source: Rummagene, which extracts columns of genes from supplementary tables. Genes are given as human symbols even where the study used another organism, and not in the table's order.

Genes (14): ABCB1, ACE, ADRB1, AGTR1, CACNA1C, CACNA1D, CACNB2, CES1, CYP1A1, CYP1A2, CYP2C8, CYP2C9, CYP2D6, CYP2E1
Column: IJHY2023-9919677.nxml-Table_4-Pharmacogenes

Genes (14): CNNM2, CPS1, CYP11B2, CYP3A4, CYP3A5, EBF1, FGF5, NAT2, NR3C2, SCNN1A, SLC12A1, SLC12A3, SLC35A2, SLCO1B1
Column: IJHY2023-9919677.nxml-Table_4-Susceptibility_genes

Genes (15): ADD1, AGT, APOA5, ATP2B1, BAG6, CDKAL1, CEP83, CHIC2, JAG1, KCNJ1, LEP, LUC7L2, MECOM, MOV10, PLEKHM1
Column: IJHY2023-9919677.nxml-Table_4-Unnamed_2

Genes (14): GNB3, GOSR2, GPR83, GRK4, HFE, HSD3B1, IGF2BP2, IGFBP3, STK39, SUB1, TBX5, TH, WNK1, WNK4
Column: IJHY2023-9919677.nxml-Table_4-Unnamed_3

Genes (10): MTHFR, NEDD4L, NOS3, NPPA, PLCE1, PLEKHA7, PRTN3, SH2B3, SLC39A8, SLC4A7
Column: IJHY2023-9919677.nxml-Table_4-Unnamed_4

Paper: PMC11022520
